Paper: PMC6624749
Gene lists read by software from the paper's tables and supplementary files (Rummagene). Names were converted to human gene symbols, whatever the organism studied; row order is not kept.

Column: fphys-10-00857.nxml--Gene
Caption: analysis (reflecting individuals that were excluded due to poor RNA extraction/quality) are reported in **Table 2**  Summary of statisticsDIO2DIO3KLF9NREPTRαTRβGRMRCCKBDNF
Genes (7): BDNF, CCK, DIO2, DIO3, KLF9, NR3C2, NREP
